Paper: PMC8753207
Source: Rummagene, which extracts columns of genes from supplementary tables. Genes are given as human symbols even where the study used another organism, and not in the table's order.

Column: advancesADV2020002842-suppl4.xlsx-Sheet1-Gene
Caption: Click here for additional data file
Genes (527): DNAJC6 ZNF223 YWHAQ MAPK14 VDAC3 IPO7 REEP5 SLC30A9 MOSPD2 GTSE1 STAMBP CHMP2B COA5 CNOT6 PTBP2 STRIP2 YIPF5 RRP36 NFATC2IP HIGD1A ARL6IP6 GINS3 AMY2B PHC3 GYPE PNKD PRKAA1 MED6 GINS4 MED4 RMI1 RPS4X PJA2 TSLIG2 MRPL39 VIRMA KIF9 WDR53 PLRG1 ZCCHC10 SAXO6 NOP53 RAD51 PCM1 AMMECR1 APOBEC3A RNGTT ANGEL2 C5orf34 HIRIP3 SNRNP200 TRIM73 SGPP1 HINT1 PDCL NAP1L1 TAF5L ESCO2 USP22 SPC25 HELLS COPS8 PSMC2 LCORL PAXBP1 POLR3GL GCOM1 ACER3 WAPL GNAI1 RPA1 NCAPH TTC17 S100PBP CEP72 GNG10 HAUS6 KLHL2 USP14 NAPG ZNF264 ACSL4 SRSF11 HCFC2 TAPT1 NSL1 MPHOSPH9 ZNF84 CCDC14 IREB2 METTL21A POT1 MASTL CEP295 POU2F1 PGM2L1 KRAS CRYL1 CRLS1 COMMD10 TCERG1 ZNF345 UBA2 ZNF638 SLC11A2 ZRSR2 C5orf22 ERCC4 MAP3K7 PTK2 KIF21A PURA NRIP1 FANCD2 CTTN TTC14 CYTL1 PIGK COX15 RALGAPA1 ASPM E2F7 ADSS1 RFC5 TIA1 TOP3A OSBP2 CSE1L TUBD1 TTC13 TYMS DCUN1D4 ACSBG1 MYEF2 ZNF274 PCGF3 TCAIM TPM1 CRYZL1 EPC2 JADE1 ANKRD10 DNAJC9 NR2C1 TAL1 CEP192 CCP110 NDC80 INTS7 EXOC4 FBXO3 USP37 MIER3 BLM FANCB TIPRL TRIQK CDC23 ZNF721 MITF NEMP1 ENO2 SFI1 NPAT H2AZ2 MSL3 PLK4 POLH VPS13D ZNF519 DDX59 SLC36A1 TAF2 SRBD1 IKZF1 ALKBH6 RSU1 ZNF22 TRIM10 NDFIP2 TTF2 GLCCI1 RBL2 EIF3F N4BP2L1 BUB3 LDLRAD4 CARD8 MTR ERGIC2 SASS6 MELK FYRD1 UXS1 JAZF1 INSIG2 PPP4R3B ELOA SLC25A46 LYST ATP13A3 SMC4 MT1X SUMO1 RPS21 TRMT1L USP1 TADA2B PRELID3B SMC5 TLK1 SMC2 PROS1 UBE2K DEK BRCA2 SCAF4 GOLGA8G VEGFA ATP2C1 LIN7C RNF34 SANBR NUDCD1 MPPE1 CDK2 PDS5B AMPD3 ARGLU1 TRA2A PPP6C STX8 ALMS1 KIF11 CDCA3 FN3KRP ELAVL1 NUCKS1 ZNF623 PSIP1 QKI SS18L1 NAF1 SLC25A21 PHF2 BTF3L4 PTS CIP2A PSME3IP1 CCNE2 KLHL42 TUBGCP3 RAB6B EID1 MTBP TOP2A C6orf89 ZBTB18 CEP120 SMCO3 IFI27L1 CHUK COQ7 GNA11 TRIM45 LIG1 UGGT2 KIAA1143 TSPYL4 LRRCC1 HCCS PDS5A SUGP2 TBC1D31 MAPDA SUDS3 ITGB3BP ZFP1 HNRNPA2B1 BRCA1 YEATS4 ZBTB44 SEC63 ZNF302 NUDT21 NCAPD3 MIB1 TTC31 SCLT1 ERLEC1 SESTD1 RFC1 PDE7A HAUS5 DTL ZNF468 ADCY7 AKR1C3 N4BP2L2 STX16 FEN1 AZI2 IFFO1 TBC1D24 PCBD2 PIGM AURKB FBXW2 MTERF4 GOLGA8F SREK1IP1 RFPL2 GPHRA PPP2R1B NIPA1 NRF1 RBM25 RSPH10B2 PGRMC2 ZMYM6 SRSF10 MOSMO FAR1 NIPSNAP3A CENPF CDAN1 TMPO C3orf38 TMEM161B ELL2 KNL1 APOBEC3B BTAF1 CKAP2 CD47 MIS12 ATF7IP2 TGOLN2 SLC25A40 UBR7 RAI1 LSM8 HDAC4 SNRNP48 PCNA TSNAX E2F8 CENPM ARF6 CNEP1R1 ZNF33A DYNC1LI1 STX7 ANP32E VRK1 VPS13C OSBPL8 SLC30A7 EFHC1 CGGBP1 HMGB1 APOBEC3G RPRD1A ASB3 ERI2 CARHSP1 STK11 SIK2 HSD17B6 IPO9 FANCI NCKAP1 RAD54B ERAP1 HACD2 PHF20L1 EPS15 RAP1GDS1 TCF19 METTL4 HNRNPU TMX3 WSB2 AHCTF1 MKLN1 ABI2 TADA1 CHD1L MOB4 NEMF CWF19L2 EMSY LIMK2 SUMO3 TRIM33 TRAPPC11 MANEA YME1L1 NEK9 RAD54L ARID2 CHAMP1 AP3M2 HMGXB4 ROCK1 ATL3 NCAPG2 TMEM267 ZBTB3 TMEM41B RPL10 NCBP3 TOPBP1 DEPDC1B RAB3IP SUMO2 MALT1 POLI RBBP4 ZBED5 PYROXD1 VANGL1 SCYL3 RPS3A BUB1 FBXO5 OPA1 ANKRD49 ACADM CENPQ TBC1D1 SENP1 PCLAF BCL2L2 LIN9 SCML2 CBX5 POLQ EIF2AK2 VPS33B CSTF2T TLE3 HMGA2 C5orf24 DCLRE1C PYCR2 GOLM2 ACSL3 NDUFA8 FANCA DUT PIAS1 MON2 TOP6BL CHD6 RRM1 UBR1 PCSK7 USP32 ERCC6L2 DCAF7 HNRNPD R3HDM2 RFC3 GPALPP1 SVIP EME1 RB1 PRKX GPHRB BIRC6 SLC2A13 SPC24 SMYD4 RAB3GAP2 SRSF1 EXOSC8 RFWD3 MIS18BP1 KPNA2 C18orf54 RAB11FIP2 SMCHD1 HYCC1 INPP5B SUPT7L SLF2 NXT2 AURKA MATR3 DCLRE1A VKORC1L1 ITFG1 WSB1 SMC1A RBL1 ZNF25 PBK RNASEH2B RBPJ CAMSAP1 CEP152 TMEM167A MAD2L1 SLC39A10 HNRNPA3 NSD2 QNG1 ZFX ZNF451 RSL24D1 ITPKB NEDD1 PRR14L TRNAU1AP C2CD3 INPP5F SLC7A1 PABIR2 AK3 RBM17 LGALS8 GOLT1B CSNK1G1 TPR CCDC82 XPO1

Column: advancesADV2020002842-suppl3.xlsx-DEgenes_FDR_10-Unnamed_0
Caption: Click here for additional data file
Genes (227): DIPK2A CA2 TRAP1 BSN MGAT5B LTC4S TET1 TLCD4 MAPK11 SEL1L CTAGE4 POGLUT2 CFH FCGR2A UBE2G1 ITM2B STMN3 GHITM CTTN PRKAA1 ZDHHC9 MCFD2 TOMM20 CCND1 CDH1 SGPL1 SERP1 BCL2L1 KRT13 CHD7 ANP32E GP6 HIF1A TUBB2A CEP15 SOS1 HPSE ARL6IP5 PTGER3 NEO1 ETV5 NDUFA7 S100A4 BASP1 SARM1 BTF3L4 PFKFB4 RAB39A DENND10 SLC6A8 PLPP3 PPBP FST SLFN5 SERPINE2 GDAP1 STC2 FAM178B WSB2 WSCD2 CARMIL3 TMOD2 RAB11FIP4 CD36 TPSB2 KLHL5 EMP2 AHSP RASSF4 ABCC3 ID2 SELENBP1 ACE ARHGEF17 GOLGA7B YBX3 NAA50 PMP22 PDE3A PKHD1L1 MORF4L2 BNIP3 PHLDA3 EIF3J GFI1B RAB8B CHML ERG RHEX NECTIN1 SCAMP5 CHGB MAT2B VSIR PDK1 VGF PALM2AKAP2 EPCAM IGFBP4 LPXN HBB RIC3 ADA2 NCS1 ADAM28 TPSD1 HBG2 KCNE1 PF4 TPSAB1 TSPAN7 RAC3 GEMIN5 EPX CD9 SLC2A3 TRIB2 ATPAF1 ANKRD36B MTFP1 UBXN10 ITGB3 TRIM29 HBG1 LRRC32 NSMAF RGS6 SEMA3C GRAP2 SYP VWA5A AMMECR1 BIN1 ARPC1A BLVRB CYP1B1 TIMCC EPAS1 PRAM1 PLD4 CERS6 GNG4 ENPP3 ADD2 PROS1 RHAG MBOAT2 LTBP1 NPW PRG2 IFITM2 ABRAXAS1 SMIM3 CILK1 EFCAB12 SEZ6L HSP90AB1 NPDC1 CACNA1I SLC38A5 GABRE C5orf15 PTPRJ TSLIG3A EIF5B KCNH8 TOP1MT ARPP21 RPS17 EPOR PTGDR2 RASGRP3 ARHGAP18 PRSS23 SLC2A14 MANEAL SELP ZFPM2 EDA2R LY6G6D LDHA UBE2Q2 CPNE2 SLC18A2 RYR3 ALAS2 PKLR FOXJ1 TYW3 UBE2L5 CANX STXBP6 TP53RK RNF7 FN3K APOE SCAMP1 ANXA5 TNS4 MICALL2 ODC1 F2R BLOC1S6 SLC9D1 PCSK9 CAVIN2 LEPR LGMN ATP11C KRT19 COX7A2L SLC25A1 DISP2 AK4 YWHAB CLEC1B SLC16A9 VWF MPO PRICKLE2 SH3TC1 FAM43A CBLL1 CSF3R KAZN ARHGEF40 ASIC4
